Paper: PMC3526615
Source: Rummagene, which extracts columns of genes from supplementary tables. Genes are given as human symbols even where the study used another organism, and not in the table's order.

Column: pone.0045817.s012.xlsx-Sheet1-Unnamed_0
Caption: Figure S9, Figure S10. A list of all epitope regions is found in Supplementary **Table S1**  Epitope regions of antibodies on their antigens detected by bacterial surface display and peptide bead display. (XLSX)  Click here for additional data file
Genes (10): RTL10 TYMP HNRNPH2 FOXP2 RPS6KA5 SYNJ2BP IL17RA PDXP ERBB2 FBXO28
